Paper: PMC3368935
Gene lists read by software from the paper's tables and supplementary files (Rummagene). Names were converted to human gene symbols, whatever the organism studied; row order is not kept.

Column: pone.0038602.pdf-4-Unnamed_1
Genes (7): ATF4 E2F1 GABPB2 HIF1A HSF1 RFX1 SREBF1

Column: pone.0038602.pdf-4-Unnamed_3
Genes (8): HLF HSF2 MAX MYC MYCN SOX9 TFDP1 ZBTB14

Column: pone.0038602.pdf-4-Unnamed_5
Genes (5): E2F4 ESRRA FOXN1 PAX3 TFDP2
